Paper: PMC5792739
Source: Rummagene, which extracts columns of genes from supplementary tables. Genes are given as human symbols even where the study used another organism, and not in the table's order.

Column: MOL2-12-239-s017.xlsx-Searched_exp_sruv_predictors_B-Supplementary_Table_3_B_List_of_ENSEMBL_IDs_used_for_the_functional_functional_annotation_enrichment_analysis
Caption: including epidermis development, keratinocyte differentiation and immune response were overrepresented (FDR < 0.01; Table **S3**)  Table S3. Survival predictors gene set functional annotation enrichment. Results of the functional annotation enrichment analysis performed with DAVID with the list of gene expression predictors of outcome  Click here for additional data file
Genes (753): AARS2, ABCE1, ABHD12B, ABHD17B, ABLIM1, ACADM, ACLY, ACP7, ACSL3, ACSL4, ACSL5, ACTL6A, ADA2, ADCY4, ADIRF, ADNP, ADRB2, AFAP1, AHCY, AHNAK, AIF1, AKAP12, AKAP13, AKIRIN1, AKNA, AKR1A1, AKR1C2, ALDH2, ALDH3A1, ALDH3B2, ALOX12B, ALOX5, ANO8, ANXA11, ANXA7, ANXA8L1, AP1S2, APCDD1, APH1A, AQP1, ARF4, ARG1, ARHGAP11A, ARHGAP25, ARHGAP9, ARID5A, ARL6IP1, ARPC2, ARRDC4, ARRDC5, ASPH, ASPM, ASPRV1, ATP11B, ATP13A4, ATP5PF, ATP6V0B, B2M, BACC1, BAG5, BBOX1, BBS10, BCL11A, BICD2, BICDL1, BIRC3, BNC2, BNIPL, BOC, BOP1, BTBD1, BTBD3, BTBD6, BTN3A1, C19orf44, C1R, C1S, C1orf162, C1orf210, C3, C5orf46, CALML3, CALML5, CAMK2G, CAND1, CAPN1, CAPN12, CAPNS2, CARD11, CARD18, CASP14, CASP2, CASP8, CASZ1, CBFA2T3, CBFB, CCBE1, CCDC34, CCL13, CCL19, CCL21, CCL5, CCNA2, CCT8, CD164L2, CD1A, CD24, CD247, CD3D, CD3E, CD40, CD44, CD53, CD7, CD74, CD82, CD96, CDA, CDC42EP1, CDCA3, CDCP1, CDK5R1, CDKN3, CDSN, CEACAM1, CELF2, CENPK, CENPN, CENPS, CEP170B, CERS3, CFLAR, CHP2, CHRNA10, CIITA, CIPC, CITED2, CKAP2, CKLF, CKS2, CLCA2, CLDN12, CLEC10A, CLEC2D, CLEC4A, CLEC7A, CLIC2, CLIC3, CLSTN1, CNIH1, CNOT7, COL17A1, COL6A2, COL6A3, COL7A1, COMP, COPS5, COX6B2, COXFA4L2, CPA4, CPEB2, CRCT1, CRIP1, CRYBG1, CSNK1G3, CST6, CTLA4, CTNNB1, CTSH, CTSL, CTSS, CTSV, CTSW, CUTA, CXCL12, CXCL14, CYB561A3, CYBRD1, CYP26A1, CYSRT1, DACH1, DAD1, DAPP1, DARS2, DCAF11, DCANP1, DCN, DDT, DDX24, DDX60, DEF6, DEK, DENND2D, DFFA, DGKA, DGUOK, DHFR, DHRS13, DHX58, DIAPH3, DIO2, DLL1, DLX3, DMKN, DNAJA1, DNAJB12, DNAJB2, DOCK5, DOCK8, DPEP2, DSC2, DSC3, DSG1, DSP, DUOX1, DUOXA1, DYNC2LI1, E2F3, ECI2, EEIG1, EFS, EGFR, EGLN3, EIF3C, EIF3I, ELF4, ELOC, ELOVL5, ENY2, EPHA4, EPHX3, EPS8L1, EPSTI1, ERC1, EVA1C, EVPL, EXOSC2, EXPH5, F2RL1, FAM110A, FAM110C, FAM111B, FAM133B, FANCB, FANCI, FAS, FBLN5, FBXO36, FBXW7, FGD1, FGD3, FGFBP1, FGFR3, FGL2, FILIP1L, FLG, FLG2, FNDC3A, FOXH1, FOXQ1, FXR1, GABRE, GALK2, GAS6, GBP2, GFM2, GIMAP7, GJA1, GJA5, GLRX, GLRX2, GLTP, GMCL1, GNA15, GPR183, GPR87, GPX3, GRB7, GRHL1, GRHL3, GRPEL1, GSDMA, GSTO2, H2AC12, H2AZ1, H2BC11, H2BC12, HACD3, HAL, HCK, HCST, HDC, HDGFL3, HECA, HJURP, HK1, HLTF, HNRNPA0, HNRNPA1, HNRNPAB, HNRNPU, HOXD3, HRAS, HSP90AA1, HSP90AB1, HSPA4, HSPD1, HSPH1, HYAL1, ID2, IFFO1, IFI27, IFI44L, IFNLR1, IFT70A, IGFL1, IGFL3, IKZF1, IKZF3, IL10RA, IL11RA, IL18, IL18R1, IL18RAP, IL1R2, IL20RB, IL32, IL38, IL4R, IMPA2, INPP5D, INTS8, IPO11, IRF7, IRF8, IRF9, ITGAL, ITGB4, ITGB6, ITM2A, ITPR2, JUP, KBTBD7, KCNMA1, KCTD11, KCTD3, KIF14, KIF23, KLF3, KLF4, KLHDC10, KLHL42, KLHL8, KLK1, KLK11, KLK13, KLK5, KLK7, KMT5B, KNSTRN, KPNA2, KPRP, KRT1, KRT10, KRT14, KRT15, KRT23, KRT5, KRT6A, KRT73, KRT78, KRT80, KRTDAP, LAD1, LAMA2, LAMB3, LAMC2, LAPTM4B, LAT, LCE2A, LCE2B, LCK, LCP1, LFNG, LILRB5, LIN9, LNPEP, LORICRIN, LPAR1, LPAR2, LPIN1, LSM6, LSP1, LTAP1, LTB, LTB4R, LTBP4, LY6D, LY6G6C, LYPD3, LYPD5, LYZ, MAD2L1, MAP2, MAP3K4, MAP3K6, MAP4K1, MAP6, MCM10, ME3, MEIS2, MESP1, MFAP2, MFAP4, MGST3, MID1, MMP25, MMRN1, MMS22L, MNAT1, MNDA, MOB3C, MPZL2, MPZL3, MRPL13, MRPL30, MRPS30, MRPS33, MS4A6A, MS4A7, MSH2, MT1E, MTERF3, MTIF2, MUCL1, MUSTN1, MYL6, NAA20, NAAA, NADK2, NAE1, NCBP2, NCKAP1L, NCOA1, NDRG2, NDRG4, NDUFB5, NECTIN1, NET1, NFATC2, NIFK, NKD2, NLGN2, NLRP1, NLRP10, NLRX1, NME1, NNT, NOL8, NR2F2, NSFL1C, NTRK2, NUAK1, NUBPL, NUP37, NUP43, NUSAP1, OAS1, OCIAD2, OPTN, OSBPL5, OTUD6B, OXSM, PAICS, PAPLN, PAQR6, PARD6G, PARP12, PARP14, PARP15, PARP8, PARVG, PATJ, PCED1B, PCLAF, PCSK7, PDHX, PDPK1, PHF11, PHF6, PIAS4, PIGL, PIGM, PIK3C2B, PIK3CG, PIK3IP1, PILRA, PKP1, PLA2G4F, PLAA, PLAC9, PLAT, PLCD1, PLCH2, PLEKHB1, PLEKHN1, PLOD2, PLPPR4, PLSCR3, PLXDC2, PON3, POT1, PPAT, PPP1R13L, PPP1R14C, PRIM1, PRKAG2, PRKCZ, PRKDC, PROSER1, PRP4K, PRPF4, PRR3, PRSS8, PSAP, PSD4, PSMB7, PSMG1, PSORS1C2, PSRC1, PTGER3, PTGER4, PTGES3, PTGS1, PTK2, PTK2B, PTP4A1, PTPDC1, PTPN6, PTPRC, PTPRCAP, PUS1, RAB23, RAB25, RAD51B, RAPGEF1, RAPGEFL1, RAPH1, RASA4, RASSF4, RASSF5, RBBP7, RBMX2, RCN2, RCSD1, REC8, REL, RFC3, RFC5, RFTN1, RFXAP, RGCC, RHPN2, RIC8B, RIPK3, RMI1, RNASE7, RNF31, RNF39, RORA, RPS15, RPS6KA2, RPSA, RRAS, RRM2, RTN1, RUNDC1, RUNX1T1, RUNX3, RUSF1, S100A14, S100A3, S100A7, S100A8, S100A9, S1PR5, SACK1A, SASS6, SBSN, SCEL, SCNN1A, SCO2, SCRIB, SCUBE2, SEC61G, SEH1L, SELENOT, SELP, SEMA4B, SEMA4D, SERPINB13, SERPINB3, SERPINB5, SERPINB8, SFN, SFT2D2, SH3RF2, SIRT5, SKAP1, SKP2, SLA, SLAMF6, SLBP, SLC10A3, SLC12A2, SLC12A6, SLC15A1, SLC25A28, SLC25A3, SLC26A6, SLC30A5, SLC37A2, SLC39A14, SLC5A8, SLC8B1, SLFN13, SLIT3, SLURP1, SMAP2, SMARCA1, SMC4, SMS, SNRPF, SORBS3, SOX15, SOX4, SOX6, SP100, SP110, SP140, SPG7, SPI1, SPINK5, SPOCK2, SPRR1A, SPRR1B, SPRR2E, SPRR4, SPRY4, SRGAP1, SRGAP2, SS18L1, SSH3, SSR1, ST6GALNAC3, STAP2, STARD5, STAT4, STMN2, SUGT1, SYT15, TACSTD2, TAF1B, TASL, TBC1D10C, TCF12, TCF4, TDP2, TGM1, TGM3, THAP1, TIMM9, TIPE3, TKT, TM9SF2, TMCO1, TMEM14B, TMEM167A, TMEM170A, TMEM183A, TMEM230, TMEM263, TMEM45B, TMEM62, TMEM97, TMPO, TNFAIP2, TNFAIP8, TNFSF14, TNNT2, TOM1L2, TOP2A, TPSAB1, TRIM21, TRIM29, TRIM8, TRPM4, TRPV6, TSPAN3, TSPAN33, TSPAN6, TUBA4A, TXNDC5, TXNRD1, TYMP, UAP1, UBE2C, UBE2H, UBQLN1, UCP3, UHRF1, UPF3B, UQCC1, UQCR10, URI1, VAMP1, VAMP4, VAMP8, VARS2, VENTX, VKORC1L1, VWA5A, WAS, WDHD1, WDR33, WDR4, WFDC5, WNK1, WNT4, WRNIP1, XAF1, YBEY, YTHDF2, ZBTB10, ZBTB44, ZC3HAV1, ZFAND1, ZFP36L2, ZKSCAN7, ZMYND15, ZNF140, ZNF189, ZNF25, ZNF322, ZNF326, ZNF385A, ZNF420, ZNF460, ZNF683, ZNF74, ZNF750, ZRANB1, ZWILCH

Column: MOL2-12-239-s017.xlsx-Searched_exp_sruv_predictors_B-Unnamed_1; MOL2-12-239-s017.xlsx-Searched_exp_sruv_predictors_B-Unnamed_2
Genes (754): AARS2, ABCE1, ABHD12B, ABHD17B, ABLIM1, ACADM, ACLY, ACP7, ACSL3, ACSL4, ACSL5, ACTL6A, ADA2, ADCY4, ADIRF, ADNP, ADRB2, AFAP1, AHCY, AHNAK, AIF1, AKAP12, AKAP13, AKIRIN1, AKNA, AKR1A1, AKR1C2, ALDH2, ALDH3A1, ALDH3B2, ALOX12B, ALOX5, ANO8, ANXA11, ANXA7, ANXA8L1, AP1S2, APCDD1, APH1A, AQP1, ARF4, ARG1, ARHGAP11A, ARHGAP25, ARHGAP9, ARID5A, ARL6IP1, ARPC2, ARRDC4, ARRDC5, ASPH, ASPM, ASPRV1, ATP11B, ATP13A4, ATP5PF, ATP6V0B, B2M, BACC1, BAG5, BBOX1, BBS10, BCL11A, BICD2, BICDL1, BIRC3, BNC2, BNIPL, BOC, BOP1, BTBD1, BTBD3, BTBD6, BTN3A1, C19orf44, C1R, C1S, C1orf162, C1orf210, C3, C5orf46, CALML3, CALML5, CAMK2G, CAND1, CAPN1, CAPN12, CAPNS2, CARD11, CARD18, CASP14, CASP2, CASP8, CASZ1, CBFA2T3, CBFB, CCBE1, CCDC34, CCL13, CCL19, CCL21, CCL5, CCNA2, CCT8, CD164L2, CD1A, CD24, CD247, CD3D, CD3E, CD40, CD44, CD53, CD7, CD74, CD82, CD96, CDA, CDC42EP1, CDCA3, CDCP1, CDK5R1, CDKN3, CDSN, CEACAM1, CELF2, CENPK, CENPN, CENPS, CEP170B, CERS3, CFLAR, CHN2, CHP2, CHRNA10, CIITA, CIPC, CITED2, CKAP2, CKLF, CKS2, CLCA2, CLDN12, CLEC10A, CLEC2D, CLEC4A, CLEC7A, CLIC2, CLIC3, CLSTN1, CNIH1, CNOT7, COL17A1, COL6A2, COL6A3, COL7A1, COMP, COPS5, COX6B2, COXFA4L2, CPA4, CPEB2, CRCT1, CRIP1, CRYBG1, CSNK1G3, CST6, CTLA4, CTNNB1, CTSH, CTSL, CTSS, CTSV, CTSW, CUTA, CXCL12, CXCL14, CYB561A3, CYBRD1, CYP26A1, CYSRT1, DACH1, DAD1, DAPP1, DARS2, DCAF11, DCANP1, DCN, DDT, DDX24, DDX60, DEF6, DEK, DENND2D, DFFA, DGKA, DGUOK, DHFR, DHRS13, DHX58, DIAPH3, DIO2, DLL1, DLX3, DMKN, DNAJA1, DNAJB12, DNAJB2, DOCK5, DOCK8, DPEP2, DSC2, DSC3, DSG1, DSP, DUOX1, DUOXA1, DYNC2LI1, E2F3, ECI2, EEIG1, EFS, EGFR, EGLN3, EIF3C, EIF3I, ELF4, ELOC, ELOVL5, ENY2, EPHA4, EPHX3, EPS8L1, EPSTI1, ERC1, EVA1C, EVPL, EXOSC2, EXPH5, F2RL1, FAM110A, FAM110C, FAM111B, FAM133B, FANCB, FANCI, FAS, FBLN5, FBXO36, FBXW7, FGD1, FGD3, FGFBP1, FGFR3, FGL2, FILIP1L, FLG, FLG2, FNDC3A, FOXH1, FOXQ1, FXR1, GABRE, GALK2, GAS6, GBP2, GFM2, GIMAP7, GJA1, GJA5, GLRX, GLRX2, GLTP, GMCL1, GNA15, GPR183, GPR87, GPX3, GRB7, GRHL1, GRHL3, GRPEL1, GSDMA, GSTO2, H2AC12, H2AZ1, H2BC11, H2BC12, HACD3, HAL, HCK, HCST, HDC, HDGFL3, HECA, HJURP, HK1, HLTF, HNRNPA0, HNRNPA1, HNRNPAB, HNRNPU, HOXD3, HRAS, HSP90AA1, HSP90AB1, HSPA4, HSPD1, HSPH1, HYAL1, ID2, IFFO1, IFI27, IFI44L, IFNLR1, IFT70A, IGFL1, IGFL3, IKZF1, IKZF3, IL10RA, IL11RA, IL18, IL18R1, IL18RAP, IL1R2, IL20RB, IL32, IL38, IL4R, IMPA2, INPP5D, INTS8, IPO11, IRF7, IRF8, IRF9, ITGAL, ITGB4, ITGB6, ITM2A, ITPR2, JUP, KBTBD7, KCNMA1, KCTD11, KCTD3, KIF14, KIF23, KLF3, KLF4, KLHDC10, KLHL42, KLHL8, KLK1, KLK11, KLK13, KLK5, KLK7, KMT5B, KNSTRN, KPNA2, KPRP, KRT1, KRT10, KRT14, KRT15, KRT23, KRT5, KRT6A, KRT73, KRT78, KRT80, KRTDAP, LAD1, LAMA2, LAMB3, LAMC2, LAPTM4B, LAT, LCE2A, LCE2B, LCK, LCP1, LFNG, LILRB5, LIN9, LNPEP, LPAR1, LPAR2, LPIN1, LSM6, LSP1, LTAP1, LTB, LTB4R, LTBP4, LY6D, LY6G6C, LYPD3, LYPD5, LYZ, MAD2L1, MAP2, MAP3K4, MAP3K6, MAP4K1, MAP6, MCM10, ME3, MEIS2, MESP1, MFAP2, MFAP4, MGST3, MID1, MMP25, MMRN1, MMS22L, MNAT1, MNDA, MOB3C, MPZL2, MPZL3, MRPL13, MRPL30, MRPS30, MRPS33, MS4A6A, MS4A7, MSH2, MT1E, MTERF3, MTIF2, MUCL1, MUSTN1, MYL6, NAA20, NAAA, NADK2, NAE1, NCBP2, NCKAP1L, NCOA1, NDRG2, NDRG4, NDUFB5, NECTIN1, NET1, NFATC2, NIFK, NKD2, NLGN2, NLRP1, NLRP10, NLRX1, NME1, NNT, NOL8, NR2F2, NSFL1C, NTRK2, NUAK1, NUBPL, NUP37, NUP43, NUSAP1, OAS1, OCIAD2, OPTN, OSBPL5, OTUD6B, OXSM, PAICS, PAPLN, PAQR6, PARD6G, PARP12, PARP14, PARP15, PARP8, PARVG, PATJ, PCED1B, PCLAF, PCSK7, PDHX, PDPK1, PHF11, PHF6, PIAS4, PIGL, PIGM, PIK3C2B, PIK3CG, PIK3IP1, PILRA, PKP1, PLA2G4F, PLAA, PLAC9, PLAT, PLCD1, PLCH2, PLEKHB1, PLEKHN1, PLOD2, PLPPR4, PLSCR3, PLXDC2, PON3, POT1, PPAT, PPP1R13L, PPP1R14C, PRIM1, PRKAG2, PRKCZ, PRKDC, PROSER1, PRP4K, PRPF4, PRR3, PRSS8, PSAP, PSD4, PSMB7, PSMG1, PSORS1C2, PSRC1, PTGER3, PTGER4, PTGES3, PTGS1, PTK2, PTK2B, PTP4A1, PTPDC1, PTPN6, PTPRC, PTPRCAP, PUS1, RAB23, RAB25, RAD51B, RAPGEF1, RAPGEFL1, RAPH1, RASA4, RASSF4, RASSF5, RBBP7, RBMX2, RCN2, RCSD1, REC8, REL, RFC3, RFC5, RFTN1, RFXAP, RGCC, RHPN2, RIC8B, RIPK3, RMI1, RNASE7, RNF31, RNF39, RORA, RPS15, RPS6KA2, RPSA, RRAS, RRM2, RTN1, RUNDC1, RUNX1T1, RUNX3, RUSF1, S100A14, S100A3, S100A7, S100A8, S100A9, S1PR5, SACK1A, SASS6, SBSN, SCEL, SCNN1A, SCO2, SCRIB, SCUBE2, SEC61G, SEH1L, SELENOT, SELP, SEMA4B, SEMA4D, SERPINB13, SERPINB3, SERPINB5, SERPINB8, SFN, SFT2D2, SH3RF2, SIRT5, SKAP1, SKP2, SLA, SLAMF6, SLBP, SLC10A3, SLC12A2, SLC12A6, SLC15A1, SLC25A28, SLC25A3, SLC26A6, SLC30A5, SLC37A2, SLC39A14, SLC5A8, SLC8B1, SLFN13, SLIT3, SLURP1, SMAP2, SMARCA1, SMC4, SMS, SNRPF, SORBS3, SOX15, SOX4, SOX6, SP100, SP110, SP140, SPG7, SPI1, SPINK5, SPOCK2, SPRR1A, SPRR1B, SPRR2E, SPRR4, SPRY4, SRGAP1, SRGAP2, SS18L1, SSH3, SSR1, ST6GALNAC3, STAP2, STARD5, STAT4, STMN2, SUGT1, SYT15, TACSTD2, TAF1B, TASL, TBC1D10C, TBC1D7, TCF12, TCF4, TDP2, TGM1, TGM3, THAP1, TIMM9, TIPE3, TKT, TM9SF2, TMCO1, TMEM14B, TMEM167A, TMEM170A, TMEM183A, TMEM230, TMEM263, TMEM45B, TMEM62, TMEM97, TMPO, TNFAIP2, TNFAIP8, TNFSF14, TNNT2, TOM1L2, TOP2A, TPSAB1, TRIM21, TRIM29, TRIM8, TRPM4, TRPV6, TSPAN3, TSPAN33, TSPAN6, TUBA4A, TXNDC5, TXNRD1, TYMP, UAP1, UBE2C, UBE2H, UBQLN1, UCP3, UHRF1, UPF3B, UQCC1, UQCR10, URI1, VAMP1, VAMP4, VAMP8, VARS2, VENTX, VKORC1L1, VWA5A, WAS, WDHD1, WDR33, WDR4, WFDC5, WNK1, WNT4, WRNIP1, XAF1, YBEY, YTHDF2, ZBTB10, ZBTB44, ZC3HAV1, ZFAND1, ZFP36L2, ZKSCAN7, ZMYND15, ZNF140, ZNF189, ZNF25, ZNF322, ZNF326, ZNF385A, ZNF420, ZNF460, ZNF683, ZNF74, ZNF750, ZRANB1, ZWILCH

Column: MOL2-12-239-s017.xlsx-Searched_exp_sruv_predictors_B-Unnamed_5
Genes (727): AARS2, ABCE1, ABHD12B, ABHD17B, ABLIM1, ACADM, ACLY, ACSL3, ACSL4, ACSL5, ACTL6A, ADA2, ADCY4, ADNP, ADRB2, AFAP1, AHCY, AHNAK, AIF1, AKAP12, AKAP13, AKIRIN1, AKNA, AKR1A1, AKR1C2, ALDH2, ALDH3A1, ALDH3B2, ALOX12B, ALOX5, ANO8, ANXA11, ANXA7, ANXA8L1, AP1S2, APCDD1, APH1A, AQP1, ARF4, ARG1, ARHGAP11A, ARHGAP25, ARHGAP9, ARID5A, ARL6IP1, ARPC2, ARRDC4, ARRDC5, ASPH, ASPM, ASPRV1, ATP11B, ATP13A4, ATP5PF, ATP6V0B, B2M, BAG5, BBOX1, BBS10, BCL11A, BICD2, BICDL1, BIRC3, BNC2, BNIPL, BOC, BOP1, BTBD1, BTBD3, BTBD6, BTN3A1, C1R, C1S, C3, CALML3, CALML5, CAMK2G, CAND1, CAPN1, CAPN12, CAPNS2, CARD11, CARD18, CASP14, CASP2, CASP8, CASZ1, CBFA2T3, CBFB, CCBE1, CCDC34, CCL13, CCL19, CCL21, CCL5, CCNA2, CCT8, CD164L2, CD1A, CD24, CD247, CD3D, CD3E, CD40, CD44, CD53, CD7, CD74, CD82, CD96, CDA, CDC42EP1, CDCA3, CDCP1, CDK5R1, CDKN3, CDSN, CEACAM1, CELF2, CENPK, CENPN, CEP170B, CERS3, CFLAR, CHN2, CHP2, CHRNA10, CIITA, CIPC, CITED2, CKAP2, CKLF, CKS2, CLCA2, CLDN12, CLEC10A, CLEC2D, CLEC4A, CLEC7A, CLIC2, CLIC3, CLSTN1, CNIH1, CNOT7, COL17A1, COL6A2, COL6A3, COL7A1, COMP, COPS5, COX6B2, COXFA4L2, CPA4, CPEB2, CRCT1, CRIP1, CSNK1G3, CST6, CTLA4, CTNNB1, CTSH, CTSL, CTSS, CTSV, CTSW, CUTA, CXCL12, CXCL14, CYB561A3, CYBRD1, CYP26A1, DACH1, DAD1, DAPP1, DARS2, DCAF11, DCN, DDT, DDX24, DDX60, DEF6, DEK, DENND2D, DFFA, DGKA, DGUOK, DHFR, DHRS13, DHX58, DIAPH3, DIO2, DLL1, DLX3, DMKN, DNAJA1, DNAJB12, DNAJB2, DOCK5, DOCK8, DPEP2, DSC2, DSC3, DSG1, DSP, DUOX1, DUOXA1, DYNC2LI1, E2F3, ECI2, EEIG1, EFS, EGFR, EGLN3, EIF3C, EIF3I, ELF4, ELOC, ELOVL5, ENY2, EPHA4, EPHX3, EPS8L1, EPSTI1, ERC1, EVPL, EXOSC2, EXPH5, F2RL1, FAM110A, FAM110C, FAM111B, FAM133B, FANCB, FANCI, FAS, FBLN5, FBXO36, FBXW7, FGD1, FGD3, FGFBP1, FGFR3, FGL2, FILIP1L, FLG, FLG2, FNDC3A, FOXH1, FOXQ1, FXR1, GABRE, GALK2, GAS6, GBP2, GFM2, GIMAP7, GJA1, GJA5, GLRX, GLRX2, GLTP, GMCL1, GNA15, GPR183, GPR87, GPX3, GRB7, GRHL1, GRHL3, GRPEL1, GSDMA, GSTO2, H2AC12, H2AZ1, H2BC11, H2BC12, HACD3, HAL, HCK, HCST, HDC, HDGFL3, HECA, HJURP, HK1, HLTF, HNRNPA0, HNRNPA1, HNRNPAB, HNRNPU, HOXD3, HRAS, HSP90AA1, HSP90AB1, HSPA4, HSPD1, HSPH1, HYAL1, ID2, IFFO1, IFI27, IFI44L, IFNLR1, IFT70A, IGFL1, IGFL3, IKZF1, IKZF3, IL10RA, IL11RA, IL18, IL18R1, IL18RAP, IL1R2, IL20RB, IL32, IL38, IL4R, IMPA2, INPP5D, INTS8, IPO11, IRF7, IRF8, IRF9, ITGAL, ITGB4, ITGB6, ITM2A, ITPR2, JUP, KBTBD7, KCNMA1, KCTD11, KCTD3, KIF14, KIF23, KLF3, KLF4, KLHDC10, KLHL42, KLHL8, KLK1, KLK11, KLK13, KLK5, KLK7, KMT5B, KPNA2, KPRP, KRT1, KRT10, KRT14, KRT15, KRT23, KRT5, KRT6A, KRT73, KRT78, KRT80, KRTDAP, LAD1, LAMA2, LAMB3, LAMC2, LAPTM4B, LAT, LCE2A, LCE2B, LCK, LCP1, LFNG, LILRB5, LIN9, LNPEP, LPAR1, LPAR2, LPIN1, LSM6, LSP1, LTB, LTB4R, LTBP4, LY6D, LY6G6C, LYPD3, LYPD5, LYZ, MAD2L1, MAP2, MAP3K4, MAP3K6, MAP4K1, MAP6, MCM10, ME3, MEIS2, MESP1, MFAP2, MFAP4, MGST3, MID1, MMP25, MMRN1, MNAT1, MNDA, MOB3C, MPZL2, MPZL3, MRPL13, MRPL30, MRPS30, MRPS33, MS4A6A, MS4A7, MSH2, MT1E, MTERF3, MTIF2, MUCL1, MUSTN1, MYL6, NAAA, NAE1, NCBP2, NCKAP1L, NCOA1, NDRG2, NDRG4, NDUFB5, NECTIN1, NET1, NFATC2, NIFK, NKD2, NLGN2, NLRP1, NLRP10, NLRX1, NME1, NNT, NOL8, NR2F2, NSFL1C, NTRK2, NUAK1, NUBPL, NUP37, NUP43, NUSAP1, OAS1, OCIAD2, OPTN, OSBPL5, OTUD6B, OXSM, PAICS, PAPLN, PAQR6, PARD6G, PARP12, PARP14, PARP15, PARP8, PARVG, PATJ, PCED1B, PCLAF, PCSK7, PDHX, PDPK1, PHF11, PHF6, PIAS4, PIGL, PIGM, PIK3C2B, PIK3CG, PIK3IP1, PILRA, PKP1, PLA2G4F, PLAA, PLAC9, PLAT, PLCD1, PLCH2, PLEKHB1, PLEKHN1, PLOD2, PLPPR4, PLSCR3, PLXDC2, PON3, POT1, PPAT, PPP1R13L, PPP1R14C, PRIM1, PRKAG2, PRKCZ, PRKDC, PRP4K, PRPF4, PRR3, PRSS8, PSAP, PSD4, PSMB7, PSMG1, PSORS1C2, PSRC1, PTGER3, PTGER4, PTGES3, PTGS1, PTK2, PTK2B, PTP4A1, PTPDC1, PTPN6, PTPRC, PTPRCAP, PUS1, RAB23, RAB25, RAD51B, RAPGEF1, RAPGEFL1, RAPH1, RASA4, RASSF4, RASSF5, RBBP7, RBMX2, RCN2, RCSD1, REC8, REL, RFC3, RFC5, RFTN1, RFXAP, RHPN2, RIC8B, RIPK3, RMI1, RNASE7, RNF31, RNF39, RORA, RPS15, RPS6KA2, RPSA, RRAS, RRM2, RTN1, RUNDC1, RUNX1T1, RUNX3, S100A14, S100A3, S100A7, S100A8, S100A9, S1PR5, SACK1A, SASS6, SBSN, SCEL, SCNN1A, SCO2, SCRIB, SCUBE2, SEC61G, SEH1L, SELENOT, SELP, SEMA4B, SEMA4D, SERPINB13, SERPINB3, SERPINB5, SERPINB8, SFN, SFT2D2, SH3RF2, SIRT5, SKAP1, SKP2, SLA, SLAMF6, SLBP, SLC10A3, SLC12A2, SLC12A6, SLC15A1, SLC25A28, SLC25A3, SLC26A6, SLC30A5, SLC37A2, SLC39A14, SLC5A8, SLC8B1, SLFN13, SLIT3, SLURP1, SMAP2, SMARCA1, SMC4, SMS, SNRPF, SORBS3, SOX15, SOX4, SOX6, SP100, SP110, SP140, SPG7, SPI1, SPINK5, SPOCK2, SPRR1A, SPRR1B, SPRR2E, SPRR4, SPRY4, SRGAP1, SRGAP2, SS18L1, SSH3, SSR1, ST6GALNAC3, STAP2, STARD5, STAT4, STMN2, SUGT1, SYT15, TACSTD2, TAF1B, TBC1D10C, TBC1D7, TCF12, TCF4, TDP2, TGM1, TGM3, THAP1, TIMM9, TIPE3, TKT, TMCO1, TMEM14B, TMEM167A, TMEM170A, TMEM183A, TMEM45B, TMEM62, TMEM97, TMPO, TNFAIP2, TNFAIP8, TNFSF14, TNNT2, TOM1L2, TOP2A, TPSAB1, TRIM21, TRIM29, TRIM8, TRPM4, TRPV6, TSPAN3, TSPAN33, TSPAN6, TUBA4A, TXNDC5, TXNRD1, UAP1, UBE2C, UBE2H, UBQLN1, UCP3, UHRF1, UPF3B, UQCC1, UQCR10, VAMP1, VAMP4, VAMP8, VARS2, VENTX, VKORC1L1, VWA5A, WAS, WDHD1, WDR33, WDR4, WFDC5, WNK1, WNT4, WRNIP1, XAF1, YTHDF2, ZBTB10, ZBTB44, ZC3HAV1, ZFAND1, ZFP36L2, ZKSCAN7, ZMYND15, ZNF140, ZNF189, ZNF25, ZNF322, ZNF326, ZNF385A, ZNF420, ZNF460, ZNF683, ZNF74, ZNF750, ZRANB1, ZWILCH

Column: MOL2-12-239-s020.xlsx-Murine_melanoma_lines_DE_genes-Unnamed_1
Caption: this way, we identified a total of 1430 genes that were differentially expressed (Table **S6**)  Table S6. Differentially Expressed genes identified across the comparisons of all the murine melanoma cell lines. Information on the 1430 genes that were differentially expressed throughout all the comparisons  Click here for additional data file
Genes (1257): ABCA10, ABCA13, ABCA6, ABCA9, ABCB11, ABCB4, ABCC2, ABCD2, ABCG2, ACOT6, ADAM19, ADAM22, ADAM23, ADAMTS13, ADAMTS14, ADAMTS17, ADAMTS5, ADAMTS6, ADAMTS9, ADAMTSL1, ADAMTSL3, ADCY1, ADCY7, ADD3, ADGRL2, ADH1C, ADH7, ADM, ADORA2A, ADRA1D, ADRA2A, AFAP1L1, AFP, AGMO, AHNAK, AHRR, AIM2, AJAP1, AK8, AKAP12, AKR1B10, AKR1C1, ALDH1A1, ALDH3A1, ALDOC, ALG10, ALOX12, ALOX5AP, ALOXE3, ALPK2, ALPL, ALX1, ALX4, ANGPT1, ANGPTL3, ANK3, ANKFN1, ANKRD34A, ANKRD37, ANO1, AOC1, APBB1IP, APC2, APOBEC1, APOBEC2, AQP4, ARAP3, ARFGEF3, ARHGAP45, ARHGAP5, ARHGAP9, ARHGDIG, ARHGEF3, ARHGEF5, ARK2C, ARL11, ARL4C, ARMCX4, ARMH4, ARNT2, ART1, ART3, ART5, ARTN, ASB15, ASGR1, ASPA, ASPG, ASPHD2, ASPNAT, ATAD2B, ATCAY, ATM, ATP10B, ATP1A2, ATP1B1, ATP2A1, ATP5ME, ATP6V1B1, ATP7A, ATP8A1, ATP8B4, AUTS2, B3GALT4, B3GNT5, B4GALNT1, B4GALNT4, B4GALT2, BAIAP2L2, BASP1, BATF, BATF2, BCAR3, BCHE, BCL11B, BCL2, BDH1, BDNF, BEND4, BGLAP, BICC1, BICD2, BMP6, BMPR2, BNIP5, BOC, BOK, BRSK1, BRSK2, BTBD16, BTBD6, BTBD8, BTLA, BTN2A2, C14orf180, C1GALT1, C1QL1, C1QL3, C1QTNF12, C20orf144, C22orf39, C2CD4D, C2orf81, C4A, C6orf58, C7orf57, C9orf152, CA12, CA2, CA6, CA9, CABLES1, CABP1, CACNA1A, CACNA1C, CACNG7, CACNG8, CALY, CAMK2B, CAMKK1, CAPN6, CARMIL1, CARMIL2, CASP12, CAV1, CBL, CBS, CCBE1, CCDC125, CCDC149, CCDC33, CCDC63, CCDC8, CCDC80, CCDC82, CCDC88C, CCK, CCL5, CCN2, CCN4, CD1D, CD248, CD276, CD38, CD82, CDC42BPA, CDC42EP2, CDC42EP5, CDH10, CDH9, CDHR2, CDKL5, CDS1, CEACAM5, CELF4, CEMIP, CEP85L, CERCAM, CERS4, CFAP57, CFH, CFI, CHAC1, CHCHD10, CHIT1, CHL1, CHML, CHMP4C, CHSY3, CIMAP1C, CLCA1, CLEC2D, CLIC5, CLMN, CLN3, CLU, CLXN, CNRIP1, CNTLN, CNTNAP4, COBL, COCH, COL10A1, COL11A1, COL18A1, COL1A2, COL23A1, COL24A1, COL27A1, COL3A1, COL4A1, COL4A3, COL4A4, COL4A5, COL5A2, COL6A1, COL6A3, COL8A1, COL9A2, COL9A3, COLGALT2, COMTD1, CORO2A, CORT, COXFA4L2, CP, CPM, CPT1C, CPXM1, CRABP2, CRB2, CREB5, CRMP1, CSF2RA, CSF2RB, CSMD1, CSN3, CTCFL, CTF1, CTSK, CTSO, CTTNBP2, CTXN1, CUX2, CXADR, CXCL10, CYB561, CYBA, CYGB, CYP1A1, CYP1B1, CYP26B1, CYP2D6, CYP2E1, CYP7B1, CYSRT1, DACT2, DCAF8L2, DCC, DCDC2, DCXR, DDAH2, DDIT4, DDN, DDR2, DDX60, DEGS2, DGKG, DGLUCY, DHH, DHRS2, DIRAS1, DIRAS2, DISP3, DLGAP1, DLK2, DMBX1, DMD, DMPK, DMRT2, DMRTA2, DMXL1, DNAH8, DNAJA4, DNAJC22, DNAJC6, DNASE2B, DNER, DNM1, DNM3, DOCK10, DOCK8, DOK5, DOK7, DPF3, DPYD, DPYSL3, DPYSL5, DRC1, DTX4, EBF3, ECE1, ECHDC2, EDA2R, EDIL3, EDNRA, EFCAB6, EFHD1, EFS, EGFL8, EGLN3, EIF4EBP1, ELAVL3, ELF4, ELN, EMID1, ENO1, ENOX1, ENPP2, ENTREP1, EPB41L3, EPB41L4A, EPCAM, EPHA2, EPHA4, EPHA7, EPHB2, EPHB6, EPHX4, EPOP, ERVW-1, ESPN, ESR1, ESRP1, ESRRB, ETV4, EVA1A, EVA1C, EXOC3L4, F11R, F2R, F3, FABP3, FAM110C, FAM124A, FAM131B, FAM13C, FAM178B, FAM221B, FAM241B, FAU, FBLN7, FBN1, FBXL16, FBXO17, FBXO27, FBXO40, FBXW12, FCGRT, FCHO1, FGA, FGD2, FGF10, FGF9, FGFR1, FHIP1A, FHIT, FILIP1L, FKBP10, FKBP11, FLT3, FLYWCH2, FMN1, FMNL1, FMOD, FN1, FOXD3, FOXR2, FOXRED2, FRMD4B, FSCN1, FSD1, FSTL1, FSTL3, FSTL4, FTL, FXYD1, FXYD3, FZD3, FZD6, FZD9, G0S2, GABRA1, GABRB3, GABRE, GAL3ST3, GALNT10, GALNT12, GALNT18, GALNT3, GALNT6, GAS1, GASK1B, GATA4, GBGT1, GBP2, GBP4, GBP5, GBP6, GBX1, GCA, GCH1, GCHFR, GCNT1, GDA, GDAP1L1, GDF15, GDNF, GDPD2, GFRA4, GJA3, GLDN, GLT8D2, GNA14, GNAI1, GNAO1, GNAZ, GNG11, GNG2, GNG4, GP1BB, GPC4, GPC5, GPER1, GPM6B, GPR149, GPR153, GPR160, GPR173, GPR176, GPR35, GPR37, GPR63, GPRIN1, GPX3, GRAMD1C, GRB10, GRB7, GREB1, GREM1, GRHPR, GRIK2, GRIK4, GRIN1, GRIP1, GRTP1, GSDMD, GSPT2, GSTA1, GSTA4, GSTA5, GSTK1, GSTM1, GSTT1, GXYLT2, H1-10, H1-4, H2AC14, H2BC13, H3C10, H3C13, H3C14, H3C15, H3C4, H3C6, H3C7, HACD4, HAPLN1, HAPLN4, HAVCR2, HCAR1, HDAC9, HDC, HDX, HECTD2, HEY2, HGF, HGSNAT, HHIPL2, HHLA1, HIF3A, HIGD1A, HIPK2, HKDC1, HLF, HMCN1, HOOK1, HOXA1, HOXA11, HOXA3, HOXA4, HOXB13, HOXB3, HOXB4, HOXB5, HOXB6, HOXB7, HOXB8, HOXB9, HOXC10, HOXC4, HOXC5, HOXC6, HOXC9, HPCA, HPGDS, HS3ST3A1, HSD11B1, HSPB1, HSPB7, HSPB8, HTRA3, IDO1, IDO2, IFNLR1, IGF2BP3, IGFBP3, IGFBP6, IGSF21, IGSF3, IL13RA1, IL15RA, IL17RD, IL1RAPL1, IL2RG, IL6R, INAVA, INHBB, INPP4B, INSC, INSYN2A, IQGAP2, IRF4, IRF5, IRGM, IRX1, ISL2, ISLR, ISYNA1, ITGA3, ITGA4, ITGB2, ITGB4, ITGB5, ITGB6, ITGB8, ITIH3, ITM2A, JAKMIP3, JAZF1, JPH2, JSRP1, JUP, KANK1, KANK3, KANK4, KBTBD12, KCNA1, KCND1, KCNE3, KCNH2, KCNIP3, KCNJ12, KCNJ13, KCNK2, KCNK3, KCNK5, KCNK6, KCNQ3, KCNS1, KCNU1, KGD4, KIAA0408, KIAA1614, KIAA1755, KIF26A, KIF26B, KIT, KLHDC7A, KLHL11, KLHL23, KLK10, KLK8, KRT81, L1CAM, LAMA2, LAMA3, LAPTM5, LAX1, LAYN, LBX1, LBX2, LCK, LCOR, LCP1, LCTL, LDB3, LDHD, LFNG, LGALS3, LGI4, LGR6, LHFPL1, LHFPL2, LHFPL4, LHFPL6, LHX5, LIFR, LIN28B, LINGO4, LMBRD2, LMTK3, LNPEP, LONRF2, LOXL2, LPAR4, LRAT, LRP2, LRP3, LRRC17, LRRC4, LRRC74A, LRRC8B, LRTM2, LSP1, LTBP2, LURAP1L, LY6G5C, LYL1, LYN, LYSMD2, LYST, MAB21L3, MAGEH1, MAMDC2, MAN1A1, MAP1LC3A, MAP2K6, MAP7, MAP7D2, MAPK4, MASP1, MATN3, MBOAT1, MBP, MCEMP1, MCOLN3, MCTP1, MDGA2, MECOM, MEGF10, MFAP3L, MGAM, MGARP, MGAT5, MGLL, MGST1, MID1, MIF, MIGA1, MILR1, MISP, MKX, MLIP, MLXIPL, MME, MMP16, MMRN2, MOXD1, MPPED2, MPZ, MRAP, MRO, MRPL38, MSI1, MSL3, MSRB3, MTCL1, MTCL3, MTHFD2L, MTMR11, MTUS1, MYC, MYL9, MYLK3, MYO1D, MYO5B, MYRFL, NAALAD2, NAIP, NAT8, NCKAP1L, NCKAP5, NDRG2, NDST3, NECTIN1, NECTIN4, NEDD9, NEFH, NEFM, NEGR1, NEK10, NELL2, NEURL1, NEURL1B, NEXN, NFAM1, NFASC, NFATC4, NFIX, NHLRC1, NHS, NICOL1, NID1, NID2, NLGN1, NLRC5, NLRP4, NMB, NME4, NOD1, NOG, NOSTRIN, NPAS4, NPB, NPR3, NR1H4, NR2C2, NR4A3, NR5A1, NREP, NRGN, NRK, NRTN, NT5E, NTRK3, NUP210, NUP58, NXPE4, NXPH4, NYAP2, NYNRIN, OAS1, OASL, OBSCN, OC90, ODAD3, OGDHL, OLFML1, OLFML2B, OLR1, OMG, ONECUT3, OSGIN1, OSR2, OTOF, P2RX1, P4HA3, P4HTM, PABPC1L, PABPC4L, PACRG, PAFAH1B3, PAK6, PALM2AKAP2, PAPSS2, PARD3B, PARM1, PARP14, PARVG, PAWR, PBX4, PCDH7, PCDH9, PCDHAC2, PCDHB2, PCDHB4, PCDHB5, PCDHB7, PCP4L1, PCSK6, PCSK9, PCTP, PCYT2, PDE1A, PDE1C, PDE3A, PDE3B, PDE7B, PDE8A, PDE9A, PDGFB, PDGFD, PDGFRA, PDGFRB, PDGFRL, PDXP, PDZK1IP1, PDZRN3, PELI2, PER2, PERP, PFN2, PGBD1, PGM2L1, PHF19, PHYHIPL, PIANP, PIGZ, PIK3R5, PIKFYVE, PIR, PIWIL4, PKIA, PKNOX2, PLA2G2E, PLA2G5, PLAU, PLCE1, PLCG2, PLCL1, PLD4, PLEK, PLEKHH2, PLP2, PLSCR1, PLXDC1, PLXNA4, PM20D2, PMEPA1, PMP22, PNMA2, PODXL, PODXL2, PON3, POU2AF1, POU2AF3, POU3F1, POU3F2, PPARA, PPARG, PPARGC1A, PPFIA2, PPL, PPM1H, PPP1R14C, PPP1R1C, PPP2R2B, PRDM8, PRELP, PREX1, PREX2, PRKAA2, PRKG1, PRKG2, PRL, PROM1, PRR5, PRRG4, PRRX1, PRSS12, PRSS23, PRUNE2, PRXL2B, PSD3, PSMB8, PSMD1, PSTPIP1, PTCH2, PTCHD1, PTGFRN, PTGS2, PTK2B, PTK7, PTP4A3, PTPN13, PTPN4, PTPRB, PTPRD, PTPRG, PTPRN, PTX3, PXDC1, PXDN, PYHIN1, QKI, QRICH2, RAB17, RAB27B, RAB29, RAB3B, RADIL, RADX, RALGPS2, RAMP1, RAMP3, RASGEF1C, RASSF2, RASSF4, RBM41, RBMS3, RBPMS2, RDH12, REEP1, REL, REM2, REPS2, RFLNA, RGS11, RGS14, RGS17, RGS2, RGS7BP, RHOV, RIMBP2, RIPK3, RNF113B, RNF128, RNF144B, RNF150, RNF208, RNF224, RNF32, ROBO1, RORB, RPH3A, RPL10, RPL13, RPL23A, RPL27A, RPL28, RPL36, RPL38, RPLP1, RPRM, RPS10, RPS27, RPS28, RPS29, RPS6KA5, RPS6KL1, RPS7, RPSA, RPSA2, RRAD, RSPO2, RTN4RL2, RUNX1T1, RUNX2, RUNX3, RXRG, S100A8, S1PR3, SAA1, SAMD12, SAMD5, SBSN, SCARA5, SCARF1, SCG2, SCML4, SDK1, SDR39U1, SEC16B, SEL1L3, SELENBP1, SEMA3A, SEMA3G, SEMA4G, SEMA5B, SEMA6C, SEMA6D, SERPINA11, SERPINA3, SERPINB2, SERPINB8, SERPINE1, SERPINE2, SERPING1, SGCD, SH2D4B, SH3BGRL2, SH3BP4, SH3GL3, SH3RF3, SHANK1, SHANK2, SHFL, SHISA2, SHISA7, SHROOM3, SIGIRR, SIM2, SKIL, SLC13A3, SLC13A4, SLC14A1, SLC16A2, SLC16A3, SLC16A7, SLC1A3, SLC22A17, SLC24A5, SLC25A1, SLC25A29, SLC26A7, SLC27A6, SLC29A2, SLC2A13, SLC2A4, SLC34A3, SLC36A3, SLC39A5, SLC44A3, SLC4A1, SLC4A4, SLC51A, SLC5A1, SLC68A1, SLC6A15, SLC6A17, SLC7A8, SLC7A9, SLC9A7, SLCO1A2, SLCO4A1, SLCO5A1, SLFN13, SLIT2, SMAD6, SMAD9, SMAGP, SMIM24, SMOC1, SMTNL1, SNAI2, SNTB1, SORBS1, SORCS2, SORCS3, SOX8, SP100, SP140, SP5, SP8, SPINK5, SPN, SPP1, SPSB1, SPTA1, SPTBN2, SRCIN1, ST6GAL1, ST8SIA5, STAC2, STAG2, STC1, STRA6, STUM, STYX, SUCNR1, SUN3, SV2A, SVOP, SYBU, SYCP3, SYK, SYN1, SYNE4, SYNGR3, SYP, SYT16, SYT4, SYT6, SYT7, SYTL2, SYTL5, TACR2, TAF9B, TAFA5, TAGLN2, TAP1, TAP2, TARS3, TBC1D8B, TBC1D9, TBX19, TBX4, TCAF2, TDRKH, TENM2, TENM3, TENT5D, TES, TEX19, TFAP2B, TFEC, TG, TGFA, TGM2, TGS1, THBS1, THBS2, THRB, THRSP, THSD4, THSD7A, TIMP3, TIMP4, TJP3, TLCD3B, TLCD4, TLE2, TLE5, TLL1, TMC7, TMC8, TMCC3, TMEFF1, TMEFF2, TMEM116, TMEM121, TMEM144, TMEM151B, TMEM179, TMEM200C, TMEM221, TMEM223, TMEM255A, TMEM278, TMEM52, TMEM59L, TMEM88, TMEM98, TMOD2, TMSB4Y, TMT1A, TNFRSF10A, TNFRSF11B, TNFRSF13C, TNFRSF14, TNFRSF21, TNFRSF9, TNKS, TNN, TNNT1, TNS1, TNXB, TOM1L1, TPBG, TPH1, TPM2, TPPP3, TRDMT1, TRIB3, TRIM10, TRIM34, TRIM5, TRIM67, TRIM9, TRPM6, TRPV4, TSPAN2, TSPAN33, TTN, TUBA4A, TUBB2B, TUBB3, TUBB4A, UCN2, UCP2, UGT1A9, UNC119, UNC13B, UPRT, USP13, USP17L23, USP53, USP6NL, VAT1L, VAX2, VCAN, VEGFD, VIPR2, VNN1, VSNL1, WASF3, WDFY2, WDR31, WFDC1, WFIKKN2, WNK3, WNT10A, WT1, XDH, XK, XPO4, XRN1, XYLT1, YDJC, ZBED6, ZBTB7C, ZBTB8A, ZC3H12C, ZDHHC15, ZDHHC2, ZDHHC23, ZFP2, ZFP57, ZNF214, ZNF257, ZNF333, ZNF334, ZNF35, ZNF354A, ZNF395, ZNF419, ZNF423, ZNF445, ZNF454, ZNF521, ZNF536, ZNF575, ZNF618, ZNF624, ZNF804A, ZPLD1
